Source: Rummagene, which extracts columns of genes from supplementary tables. Genes are given as human symbols even where the study used another organism, and not in the table's order.

Genes (8): ITGAL, CXCR2, CCR5, IL1B, ITGAM, CCR1, CCR2, ITGAX
Column: fimmu-08-01369.nxml--Target_gene
Caption: kit (Qiagen) according to the instructions of the manufacturer. The final elution volume was **2**  Primer pairs used in the qRT-PCR analysesCCR1CCR2CCR5CXCR2IL1BITGALITGAMITGAXHLADRA

Paper: PMC5651265
